Gene lists read by software from the paper's tables and supplementary files (Rummagene). Names were converted to human gene symbols, whatever the organism studied; row order is not kept.

Genes (7): COL2A1, COL1A1, RUNX2, GAPDH, TNMD, BGLAP, SCX
Column: mmc5.docx-1-Primer
Caption: Multimedia component 5

Paper: PMC9109128
